Paper: PMC6642156 (part 1 of 2)
Gene lists read by software from the paper's tables and supplementary files (Rummagene). Names were converted to human gene symbols, whatever the organism studied; row order is not kept.

Column: 41467_2019_11153_MOESM3_ESM.xlsx-TMT_set1_NE_NSCLC-Unnamed_1
Caption: To determine the secreted proteins in these **1**  Supplementary Data 1
Genes (1955): PDIA6, GOT2, CTSA, RBM8A, ENO2, NOLC1, PLD3, TXNRD1, MIA3, RPA2, LSR, CAMK2A, S100A8, EHD1, IRF2BP2, ATP6AP2, SRSF1, EIF4A1, PCBD1, PSMB1, TKT, REPS1, KLKB1, PDHB, EIF5, SERPINE2, CBS, CADM1, NUDT21, SCGN, TTLL11, AK2, SNX12, FBN2, B3GNT2, SMPDL3A, HNRNPA3, DCPS, MAN1A1, FURIN, NCSTN, PDLIM5, RPL26L1, MRI1, BTF3L4, GP2, DBX2, PROM1, SBDS, MICB, RBM3, CTNNB1, PPP1CA, KALRN, GATAD2B, ADGRG6, ATF6B, ADH5, IGBP1, HSPA9, HEXB, PEPD, IAH1, TUBA4A, LDHB, PSMB2, MINPP1, SF3A3, EPN1, SRPX, CIAPIN1, PAK1, SFRP1, ACP1, GALNT2, HGS, CTSB, U2AF2, RPL35A, EIF3J, WDR77, PGM2, NLRP1, SRP72, CCN2, RPL10A, NRCAM, CHMP2A, NPTX2, ARPC4, PPP1R7, SNRPA, C1QTNF3, DNAH2, DARS1, SOD2, DLD, LTBP2, ATXN2L, RWDD1, ACTR2, DCD, PIN4, HK1, CFAP298, GPHN, STK24, EXOSC5, NTM, LARP1, CPNE1, SF3B3, NUTF2, UBE2Z, NME1, LRP1, RPA1, S100A11, MARCKSL1, MVP, ERP44, SCP2, SEMA4B, EFHD2, ZNF706, ATP5F1B, H2AZ2, F2, CLU, PPIB, CHL1, SSB, PSMC1, GNB1, CPVL, HMGCS1, DNAJC7, BZW2, GC, CXCL13, FGB, CHRD, GMPS, GTF2F2, CHMP5, PDGFRL, NUMA1, GPI, RNMT, DAZAP1, EIF3B, SF3A2, H1-5, EPHA1, LMAN1, ERH, SF1, ST14, GPC4, YWHAE, RPS6, PLXNA2, TUBB2A, DNAJB1, SEZ6L, PSMD13, MTHFD1, RPRD1B, ACAT2, SDC4, EPHA2, TRA2A, ACTR3, DNAJC8, CHRDL1, H2BC13, RHOB, DNAJC3, CCDC124, DYNC1I2, PCNA, CHMP4B, PTPRS, EIF2S3, PDCD5, STAMBP, EFHD1, RNF103, GALE, NAPA, CPD, MAPRE3, CARHSP1, DENR, VAT1, PSMA5, XRCC5, EFTUD2, NDRG3, RPS11, PSMB6, PTPA, TPM3, NRXN1, NMT1, MAGOHB, CORO1C, DTD1, DNAJC9, PRKAR2A, HINT2, HBD, THBS4, ASPM, C9, STC1, TCERG1, FUCA2, FLRT2, AIP, PCDH20, TPD52L2, PHGDH, COTL1, PSPC1, RPS27, TWF1, PPM1G, LUC7L2, SNRPE, NPTN, LTA4H, UBAP2L, FUS, DPYSL5, GDI1, UBE2K, H1-10, DNAH17, HSD17B10, RDX, APLP1, NUCB1, CCAR2, RP2, FTO, ADCY5, KLK10, COL22A1, ANP32E, PSMD4, MT1G, CD44, CEACAM5, EIF5B, HNRNPC, GSR, UBR4, BSG, PSMD5, LGMN, RANGAP1, BTF3, PSMD7, PLOD1, PCDHB3, POLDIP2, MANSC1, B4GALT3, MMP15, PFDN5, CADM4, COLGALT1, PSMA2, ALYREF, LRPAP1, TCEAL5, GAA, MYH14, PLAA, CANX, GLUL, RPLP0, SOD3, BPGM, UGP2, CEACAM6, TIMP2, PBK, TCEA1, CPE, EPHA4, SNRPA1, MAT2A, PSMB4, NASP, TCP1, HDGFL3, CLEC11A, JAG1, HDGF, ADGRB1, ACTA2, USP14, LGALS3BP, UBXN7, SERPINH1, FBP1, PLOD3, SDK1, CTTN, RALY, UBE2S, HPRT1, ZYX, CSNK2B, GRN, SAP30BP, YWHAQ, TWF2, LRRC20, ERC2, EXPH5, CCDC6, EPS15, MMP10, RPS8, MIF, PLS1, SHMT2, TJP1, WBP11, OAT, PRDX2, PRSS22, TBCA, UBR7, PUS7, NRP1, OS9, YTHDF3, TUBB3, NAP1L4, TYW1, SMOC2, PGP, LAMA5, COL12A1, CAPN1, LAGE3, PLG, CPOX, PDGFD, RIC8A, APP, LAMB1, STC2, TIAL1, UBE2V2, KRT18, EPHB2, ZNF548, PRPF4, PTMA, EEF1G, CDC37, ATP6AP1, L1CAM, RAD23A, KPNB1, PSPH, MTAP, HNRNPAB, INHBB, PRPS1, DDAH2, C11orf58, BGN, IQGAP1, SH3BGRL2, LYAR, PSME3, EIF4G1, MCM4, HSPH1, COL1A2, IDE, INS, PPIE, SH3GLB1, FLRT3, NAMPT, VCL, PTK7, NCR3LG1, CSRP1, NECTIN2, SELENBP1, CFB, SEC13, ALB, CUL5, NFKBIE, VNN1, C7, CNN3, OAF, LAMTOR3, TMA7, TPPP3, MYH9, HAT1, EXT2, ACYP1, SERPINA7, ANKMY2, LUM, RNH1, PTPRZ1, RPS13, VAPA, S100A16, JAG2, DHX15, ANXA11, BUD31, LDHA, RPS19, FGF9, RALB, LCP1, CHIA, CHST11, CDH1, ITGB1, FAM3C, CFI, DKK3, DDX21, PDIA3, DLL3, RSU1, KRT1, NAA15, MDH2, UROD, TGFBI, TMOD3, NCAM1, HSPD1, SERPINF2, NT5C, WDR5, CFAP20, FLG, GUSB, CNTFR, SH3BGRL3, ST6GAL2, EPRS1, PSMC2, EIF1AX, PCSK5, GPC2, SMARCA4, NOMO1, SERPINB6, PICALM, CAVIN1, CPSF6, CUTA, SNX2, NUP153, PITHD1, ERO1A, ESYT1, PSMD2, EIF2S2, OTUB1, ALDH7A1, ELAVL1, GGCT, PDAP1, H2BC21, PGM3, NRAS, PPP4R1, RNPEP, UBC, RLF, RPL22, CAPRIN1, MANEAL, APEX1, PPP2R1A, GSTP1, ANP32A, PPP1R14B, DHX38, EPB41L3, CHM, KPNA3, GNAI1, SUPT4H1, SCN8A, COPS6, GRB2, HMGN5, RPL19, RNASET2, CGA, MCM3, CHORDC1, YWHAG, S100A9, GOLPH3, SPRYD3, DPP7, G3BP1, SERPINB5, SND1, TFF3, DMTF1, RBM39, LIMA1, ALDH1A3, EIF3I, TXN, CSDE1, ECI1, RAB5C, AHNAK2, FXR1, NUDT9, LTF, EIF3G, RPL32, MSN, KLHL24, ARL3, RPL23A, EIF2A, PAIP1, CDH2, TPT1, GALNT18, EFNB2, BROX, TUBA1C, COPE, GSTM3, AP1B1, LYPLA2, SRM, MAP1B, PDHA1, CAND1, ADGRL3, CZIB, SPOCK2, PARK7, STK3, IGFBP6, HNRNPA2B1, SLITRK6, TXNDC17, AGA, RCN1, YBX1, NAGA, HSP90AB1, SNCA, HRNR, ALDH1A1, PGLYRP2, TGM2, FDPS, CDH13, RPL37A, SCRIB, SCPEP1, TPP1, MMP14, PABPC1, CST3, THBS3, GABARAP, DHX8, ZCCHC3, ETFB, NAGK, UFC1, CMBL, AKAP8L, TCN2, YWHAZ, PRPF19, DNM1L, CTBP2, KPNA2, SRP9, PPP4C, CWC27, MTPN, RBM4, SZRD1, AP2A1, ITGA6, NAGLU, MCTS1, CD46, RPL3, CCBE1, GAPDH, BPNT1, FNBP1L, DCLK1, FAF1, ENPP2, BABAM1, EIF2S1, TOLLIP, SNAPC2, RPL24, PPAT, DCHS1, FAM20B, GALNT7, PDCD6, RACK1, ATP1A2, SUMO2, RPL18A, NENF, SERPINB2, SLPI, CCT4, FAT1, BMP1, TSPAN8, ERO1B, AZGP1, NUCLEOLIN, ACO2, CFL1, PITPNA, MELTF, RAB11B, CCT5, ABCE1, ADAM19, TAF15, PCSK1N, DSTN, ACBD3, RAB7A, PABPN1, EXTL2, EML2, PPID, CS, GSN, SEMA3C, MCM2, PXN, AARS1, ANXA5, FARSB, PSMD6, THOP1, CEL, TES, TXNDC5, CAPZA1, RPS7, ADI1, ABI2, NEO1, ECM1, PDE6D, UNC80, SUCLG1, FIP1L1, FKBP2, CA11, CHRAC1, OPA1, GDF15, H3C13, APOB, RPS15A, CPPED1, FAM50A, DPYSL2, ACTN1, SEZ6, TFRC, LAMC1, HS6ST1, LGI2, BCLAF1, MAPRE1, AXL, UPF1, SMARCC1, RPL9, CCT2, NIPSNAP3A, PPP6C, MESD, TUBB, FGL1, FKBP3, TLN1, AAMP, VCP, KTN1, GFPT1, ANXA6, CDKN2A, RPL5, HEXA, SMC3, CSNK2A1, RPN1, SKP1, LMNB1, SPINT2, PLAU, FASN, WASL, KRT16, RPL7, NAE1, PNPO, GNAO1, CHGA, ARSA, SH3GLB2, TPM1, OXCT1, PCSK2, BUB3, ACTL6A, SUMF2, PGAM1, ASRGL1, IGSF8, GUK1, BKGD, IPO9, F11R, KPNA6, GSTO1, RPS14, LAMP2, FSTL1, PYGL, TSN, HSPA4, ARHGDIA, THAP2, SNRNP200, DNM2, NDUFAB1, PWP1, TBCB, TAGLN2, CLSTN3, QPCT, SPTAN1, LRRFIP1, DDX5, PLXNB2, AMY2B, LAMP1, PRDX6, TCOF1, PCSK1, POMK, HSPG2, PRNP, PTRHD1, LAMA3, TUFM, GALNS, CALM1, RPS20, COL14A1, TGFB2, VGF, VIL1, CKMT1B, ACIN1, COPA, GOLIM4, HMGB2, PFDN2, ALAD, ICOSLG, DLL1, SRRT, LAD1, MTA2, DNER, PPT1, DYNC1H1, SETD7, COPS8, GYS1, VIM, TSSC4, LSAMP, TUBB4B, PTPRK, ARPC1B, CRTAC1, LCMT1, TMED4, ABHD14B, NUDT3, NICOL1, NUCKS1, NUCB2, CCT3, XPO1, ROBO1, KCTD12, HLA-A, NCAM2, NRBP1, KPNA4, SF3B2, COPB2, PRMT1, ITLN2, KLK14, DLG1, EEF1B2, HNRNPDL, ITIH2, EIF3F, THRAP3, GPX3, UFM1, ALCAM, BPNT2, IGFBP4, CHMP1B, RRP15, MPZ, NONO, NEGR1, CA8, NPNT, LSM4, PPP2CA, PSMB3, PLOD2, GTF2I, RPL11, CNDP2, FAT2, EEF1A1, BAIAP2L1, QNG1, SMARCC2, TFG, U2SURP, NT5DC1, DUSP3, PDCL3, ST13, LAMB2, RAE1, MATR3, COL5A1, PTPN11, RPL27, CNOT12, KIT, GMDS, MRC2, EBNA1BP2, LSM8, RHOA, MAN2B1, ATP6V1E1, RRM1, IL13RA1, TRIR, HMGA2, ASNS, HMGN2, HBA1, RPL13, PPP5C, SEC31A, DDX17, PSMD11, NUDT5, ADAM10, HPR, ATP6V1A, EIF3L, CTBS, HMBS, SMU1, SEMA4C, TMEM132A, STMN1, DSP, RAD21, KNG1, TALDO1, VPS28, LASP1, APEH, CTSV, ADSS2, PREPL, CSTA, STXBP1, CACYBP, ME3, EFNA1, NAP1L1, TAGLN3, GAMT, BCHE, ITPA, CDV3, ARPC2, NRF1, ELOB, CMPK1, PARP1, CTSL, ANXA2, LAMTOR2, DSC2, GART, SORT1, PLPBP, KIAA0319L, CD109, JAM3, AEBP1, CCDC25, CTHRC1, ADAM22, COPZ1, HDAC2, CCT7, DDB1, TTYH3, DAG1, GOLM1, UBA2, RTCB, HSPA8, GPC1, API5, HNRNPK, DDX1, MFAP4, PRKCSH, IDH1, RBMX, VBP1, CTNNA1, CSTB, ACOT7, ACY1, RO60, PSMC4, F11, BOLA2, HSPA13, SERPINF1, AIFM1, CUL4A, ITIH4, PTPRG, EVC2, PTHLH, APRT, AKR7L, EEF2, EIF4H, HMOX2, NQO1, CBX1, FEN1, AMIGO2, GNPDA1, ANXA8L1, CTSC, FST, UCHL1, RPL36, CAPZA2, COPS4, PREP, NEU1, TIPRL, TJP2, DNPH1, QDPR, NUDT1, RBBP7, SRSF2, SYNCRIP, PPT2, SSBP1, RPS2, CAPNS1, SEMA7A, AAMDC, ILF3, IL17C, GNAS, HDLBP, ARPC5L, PTMS, EIF3M, NIT2, SRP14, TOMM70, INHBA, USP7, AHSA1, SERPINB1, STEEP1, EIF2B1, DDX6, CTSZ, MTREX, SLC39A10, SPOCK1, CDH3, DSG2, HBE1, LZTFL1, ADPRS, MCMBP, RCC1, ASAH1, PPP1R2, SNRPF, FUCA1, SF3B1, NARS1, MBD3, NELL2, CALR, UBE2V1, SERPING1, ATP6V1H, CPA4, PSMD10, ATP6V1G1, DDAH1, PLXNA1, GPC3, CA12, CELSR3, HSPBP1, RPS16, COL4A2, NPTX1, CCT6A, FN3KRP, DPYSL3, SARNP, ARPC1A, DYNC1LI2, ECH1, EFEMP1, CPSF1, DCUN1D1, PRDX1, S100A2, IGF2R, FGFBP1, ANXA3, HINT1, STK33, PLCG1, CHGB, MFAP2, CD59, ACP2, SCYL2, PSMB7, CANT1, DHPS, F5, PPP3CA, GNPTG, DDX42, SHTN1, EWSR1, EIF4A3, DCTN2, HNRNPA1, PPA1, MYDGF, PLEC, SRI, RCC2, IPO5, ASS1, MAP2K1, FN1, ADAMTSL4, LPL, CD47, IGFBP2, RAB3IP, PDCD6IP, LAP3, SPP2, TGOLN2, RPL35, RBBP4, EEF1A2, WARS1, DBNL, CALU, SRRM2, NTN4, APOM, ERBB4, GLA, MACF1, KRT5, PRDX3, HMGA1, UFD1, FLNA, C1orf50, SERPINB7, ERP29, FTH1, MCM6, CRYZ, RTN4R, SDCBP, UGGT1, HDHD2, LRRC47, AFM, CTSF, UAP1, U2AF1, CRK, AFDN, HNRNPUL2, KHDRBS1, FSCN1, NPM1, XPNPEP1, HLA-C, FGFR4, WARS2, ALDH9A1, PPP1R12A, XYLT2, GNS, FUBP1, RUVBL1, EZR, YWHAB, HSPB1, BZW1, RAD23B, TXNL1, C4A, COL5A2, PSAP, PRDX5, P4HB, LAMC2, WDR1, UBE2B, G3BP2, UCHL5, STX12, RPL31, SAFB, FBLN1, LMNB2, PEBP1, STXBP2, TRIM28, SERPINI1, TOM1, MMP2, AASDHPPT, PPME1, UGDH, PSMD12, SMOC1, GFUS, THUMPD1, RBM25, FARSA, FHAD1, SGCE, S100A10, PSMD9, SNRPD2, GORASP2, WDR64, PCNP, AKR1B1, MAMDC2, CLSTN2, POLR1G, TPR, HMGN1, PSMA6, NID1, SCG3, SULF2, ETF1, TRMT112, SEC23A, PVR, EPDR1, ACO1, RBP1, SSRP1, HPX, CSPP1, APOD, DPP3, GLO1, IDI1, XRCC6, CLTA, SRSF7, GPS1, MAP1LC3B2, TRA2B, LZIC, ANGPT2, WDHD1, NPTXR, NHERF1, RPS3, GAS6, OGN, GLI2, CLEC3B, LMAN2, RPL17, LAMB3, CDC42, COL3A1, CTSH, TSG101, IGFBPL1, LGALS3, ADAMTSL2, CTSD, AKR1A1, DNAJA1, DNASE2, B3GNT5, FH, ADD2, WBP2, SUMO1, PAFAH1B1, PLTP, GABARAPL2, PAF1, CBX3, NPC2, RTRAF, UBA1, UBQLN4, CNTN1, PFN2, SH3BGRL, PPP2R2A, SERPINA1, CAP1, DAP, COCH, ENSA, RPL38, YES1, GGH, IFI30, SUB1, KRT14, CGREF1, PRRC1, RAB2A, CLIC4, GANAB, PTGFRN, ALDOC, UTY, HSPA1A, PTBP1, FAM149B1, UBE2N, ACTB, SFN, APCS, PPM1F, ST8SIA2, SERPINE1, NFASC, DSC3, S100A6, AK1, NIPSNAP2, CADM2, THBS1, MYL12B, H2AC4, COL1A1, GBA1, NT5E, PGM1, PTGES3, SRSF3, NEDD4, STRAP, SNRPB, ANKRD31, CNPY3, TXNDC16, SOD1, UBE2T, RAC1, FNTA, CD55, DKC1, VTN, DIABLO, ARCN1, IL6ST, SLC3A2, PPP2CB, H1-2, ADAM9, NEDD8, ADK, RIDA, MAPK1, POSTN, CNPY2, PPIH, SERPIND1, COL17A1, EIF5A, HNRNPF, KRT6C, EFNA5, KRT10, PAFAH1B2, DDT, LSM12, VPS25, SEMG1, ZRANB2, RBM17, GALNT6, DCTN1, PAFAH1B3, IGFBP3, IMPDH2, JUP, PLS3, TBL1XR1, PSMA3, SDC1, CHD6, C3, PKM, B2M, HUWE1, GRWD1, YARS1, SF3B6, CHMP1A, HNRNPM, PCMT1, EIF3E, C1R, RRBP1, CFH, H1-4, HPCA, GRIPAP1, RBBP9, LTBP1, VASP, SPP1, NACA, TRMT6, UBQLN1, HNRNPR, TIGAR, CKM, H4C11, RPL6, ABHD10, RANBP1, CACNA2D1, POLR2E, PCBP1, HACD3, KRT8, LRP11, SPTBN1, NELL1, OXSR1, FSTL5, HGFAC, IMPA1, CYRIB, ME1, PTX3, MEGF11, ZNF292, CBX5, PSMA4, GGPS1, NDRG1, BTD, DDX19A, HNRNPH1, PIR, SAE1, AGRN, RAB40C, GLUD1, GATD3, LYPLA1, NLGN1, SH3GL1, PCOLCE, SCRN1, PACSIN2, TARS1, TXNDC12, CDH6, PGLS, AGFG1, SNX1, FBLIM1, DBN1, BCAM, CLTC, ANXA1, MAD2L1, ELAVL2, PRKDC, PSIP1, PXDN, SRSF6, COL4A5, DPF2, HGF, RPS26, RAB1A, DLAT, UBXN1, COPS2, HEPACAM2, RPL15, USP5, DTYMK, MYL6, PGD, SNRNP70, TP53I3, UBA3, ZC3H13, ENO3, ENOPH1, VLDLR, HSP90AA1, ARRB1, GTF2F1, PITPNB, HCFC1, TINAGL1, DNAJA2, PCDHB2, TPD52, CIRBP, VWA1, PSME2, KDM2B, PPA2, ITM2C, WDR12, HSP90B1, COL2A1, SNW1, BCCIP, MAP1LC3A, CAST, WIPF2, SRSF9, PDXP, CPSF7, KARS1, LOXL2, CARS1, FAU, SNX3, MARCKS, GLOD4, SLITRK3, APLP2, RPL28, MOB1A, LRRC59, RPL8, GDI2, RPS23, GNB2, YWHAH, SLIT2, SMARCE1, GMFB, SKIC8, B3GALNT1, KRT9, PGAM2, RPS18, SLC34A3, CORO1A, PPIA, EPCAM, EIF3H, LIN7C, GGACT, TAX1BP3, EIF3D, UBE2M, SNRNP40, MANF, PON1, AIMP1, IGF2, CD2AP, ARPC3, PLBD2, FKBP1A, THAP4, GLRX3, CHID1, BCAT2, ITGB4, DYNLL2, PPM1A, EPHA7, LRP6, RPA3, TMPO, IGFBP5, DEK, APOA1, YTHDF2, RPL14, PGRMC1, RPL13A, SEPHS1, RBBP5, HNRNPL, CDC34, TSNAX, BRCC3, CLIC1, SGTA, SRSF4, CRIP2, LIPG, CD81, PTPRU, CFL2, NSFL1C, MDH1, LSM2, NIF3L1, LSM6, PUF60, ALDOA, COL7A1, CHAF1B, PAICS, ILF2, UBE2D2, AGT, TF, AHNAK, RPS21, RPS3A, DNAJB11, SPINT1, HTRA1, MACROH2A1, MICA, FSTL3, EEA1, PDIA4, RPS17, RBX1, RBM10, FAHD1, TPM4, FSTL4, SFPQ, RELN, CALML3, EIF6, RPL30, LGALS7, QSOX1, VTA1, SMAP1, PROS1, INPPL1, MATN2, CTSS, NID2, NPLOC4, CNN2, ARHGAP1, RPLP1, EGFR, SIRPA, PSMC5, GYG1, TUBB2B, ENAH, ADRM1, BASP1, MET, RBM12, RPLP2, EIF4A2, TPI1, CIAO1, CLSTN1, RPS10, DLGAP4, CCN1, HNRNPA0, DCTPP1, MTDH, NCOA5, HNRNPD, UBTF, EFNB1, ELOC, RPL7A, CALD1, RGMB, NSUN2, RPL4, SDF4, COPG1, IFT25, UBE2I, ENO1, COL4A6, ARPC5, G6PD, CORO1B, EIF4B, RP1L1, AGR2, TLL1, CHD4, SET, CRMP1, RPL23, TAGLN, DDR1, CSE1L, CHLSN, FMOD, ECHS1, OLA1, RAB21, COPB1, PLIN3, SAA1, PRKACB, AIDA, CSTF2, UBFD1, CXCL1, RPS25, PRPSAP2, ABCF1, ELOA, ALS2, PCSK9, DHX9, PAK2, GTF2A2, ARMC10, HSPA4L, AHSG, ADAMTS1, GMPR2, NANS, RUVBL2, NUDC, MAP4, PFN1, PGK1, CPM, LRG1, SRGN, FKBP4, RPS12, ATP6V1B2, SPARC, WDR82, PRODH2, APOE, SNU13, DDX49, RPS15, PAM, PFAS, GLB1, DBI, NTS, RAP1B, MCAM, ADGRG1, RABGGTA, PCBP2, SF3A1, SNRPG, METAP2, RANBP3, IDH2, ADA, PDLIM1, IWS1, TNC, PODXL2, PRKAR1A, PPP1CB, CD9, CREG1, AHCY, COPS5, NAA50, SMS, QSOX2, TXLNA, MDK, ADAM17, EEF1D, PTPRF, FBLN2, RTKN, PDLIM4, GOT1, SNRPD3, ATP1B1, FTL, SERBP1, EEF1E1, PSMA7, EFCAB14, GNG12, DDC, ACTR1A, RTN4, PATJ, GSS, LNP1, IRGQ, NAA10, PSMD14, ANGPTL4, POLR2G, PSMA1, COMP, MMP9, AREG, NPEPPS, TPP2, HSPA5, MCM7, ITIH1, ITM2B, RPL34, REXO2, KYAT1, EPS15L1, B3GAT3, FAM3B, PAXX, DCBLD1, PRCP, SNX6, PABPC4, PCDH1, GM2A, TM9SF1, PRSS2, LFNG, NAXE, DIRAS3, CSTF3, IGFBP7, SUPT16H, FLNB, NUDCD3, CDK4, STIP1, SNX9, LDLR, PA2G4, CTPS1, CD2BP2, PLCB4, VSTM2L, EDF1, LACTB2, CTNND1, GLG1, FKBP9, HNRNPU, SRRM1, ACLY, PHPT1, PFDN6, EIF3A, HARS1, CRKL, KIF5B, PURB, DCTN6, SDHA, PROCR, KIF5C, GSPT1, UBE2L3, COL6A1, RPL12, SUGT1, AFP, AMBP, PZP, TIMP1, GDAP1L1, TRPV2, ZNF207, HMGB1, KLK11, CAPZB, TMOD2, DNAH14, SERPINC1, DUT, NECTIN1, PRMT5, HMGB3, P4HA1, B4GALT1, SUPT5H, EIF4E, KLC1, SCG2, SLC39A6, LGALS1, RPS5, ACTN4, KRT2, RPL36A, ATIC, C1QBP, PURA, CA6, PDXK, ESD, SMPDL3B, KRT19, MYG1, PSMF1, HAGH, RPS28, RBP4, RAP2C, KHSRP, EIF3CL, ATRN, ANXA7, ITIH3, CNBP, HYOU1, MFAP1, PYGB, CPXM1, LMNA, SORD, CYCS, MAPT, HGD, GALNT5, PSMB5, PIN1, CKB, PRDX4, PSME1, NECAP2, CCT8, CBR1, RPL27A, CAB39, ADAM15, A2M, CPB2, RPS4X, EIF3K, SUCO, LANCL1, PEA15, CAPN2, PPIF, APOH, ZNF185, BLVRA, BLMH, ETFA, TUBB6, ANP32B, SDC2, BBS4, HSPE1, AP2B1, PSMC3, RB1CC1, YKT6, PSMC6, CXADR

Column: 41467_2019_11153_MOESM8_ESM.xlsx-Fig_2b-Fig_2b; 41467_2019_11153_MOESM8_ESM.xlsx-Fig_2b-Unnamed_21
Caption: to the ProteomeXchange Consortium (https://www.ebi.ac.uk/pride/archive/) via the PRIDE partner repository with the dataset identifiers: PXD013**2**  Source Data
Genes (74): RPS20, OXCT1, HNRNPD, PRDX2, PDHB, RPL8, STMN1, CXADR, RPL3, RPL13, DDX17, PPIF, CHGA, DDC, RPS23, NCAM1, AHSG, FLRT3, KLK10, TUBB, PTPRK, RBBP7, LAMA5, CHRDL1, SRPX, NPTX2, LMNB1, RPL23, AEBP1, HMGB2, SCG3, NASP, KPNA2, SSRP1, AMBP, HPX, ABHD10, SEZ6L, IDH2, NELL1, CADM1, ADA, HMGCS1, PRNP, RPS16, SMU1, CCT8, LGALS3, THBS3, PDXP, CHGB, CCT4, STXBP1, MARCKSL1, RPL31, DTD1, XRCC5, RPL23A, PRPF19, HNRNPU, ILF2, ANXA3, CS, EFNB2, COCH, GNB2, AHNAK, LPL, SEMA7A, LAMB2, NPEPPS, IGFBP4, MMP14, PARP1

Column: 41467_2019_11153_MOESM8_ESM.xlsx-Fig_3a-Unnamed_1
Caption: to the ProteomeXchange Consortium (https://www.ebi.ac.uk/pride/archive/) via the PRIDE partner repository with the dataset identifiers: PXD013**2**  Source Data
Genes (64): MVP, NRP1, DSP, ADAM9, EIF2S1, PSMD9, FNTA, PROS1, ADAM22, ZYX, F5, PSMC3, IGFBP5, SNRPE, PTK7, GOLM1, NIPSNAP3A, AKR1A1, SPP2, CHMP2A, MANEAL, UBA2, JUP, DLL1, DARS1, KPNA6, SMS, ACTR1A, PAM, S100A16, LAMP1, ST14, LSR, IFT25, PGM3, SCYL2, B4GALT1, PTPRZ1, TFRC, IGFBP6, NAPA, HNRNPK, HNRNPR, ROBO1, PSMD14, DCD, ANXA6, G3BP1, CD44, NRCAM, NUCB2, TSG101, PSMD5, VLDLR, PPP2R1A, NT5E, UBXN1, SH3GLB1, IRGQ, CIRBP, GATD3, BUB3, ADAM15, PRDX4

Column: 41467_2019_11153_MOESM8_ESM.xlsx-Fig_S1d-supplementary_Fig_1d
Caption: to the ProteomeXchange Consortium (https://www.ebi.ac.uk/pride/archive/) via the PRIDE partner repository with the dataset identifiers: PXD013**2**  Source Data
Genes (1076): AP2B1, PLOD1, PLXNA1, TPP1, VTN, BAIAP2L1, WASL, PCSK1N, ALDOA, APOH, CHGA, PEBP1, DNAJC7, VAT1, ALDH7A1, SNX9, SLC39A6, RBP4, THRAP3, XPNPEP1, SRP9, NEU1, TGFB2, GALNT2, EIF2B1, DDB1, BZW2, CFL2, PVR, LOXL2, BCAM, ACTA2, PPA2, RTN4R, FNBP1L, UBE2K, EIF3H, PPIB, PAICS, PDIA4, SDF4, MMP14, PCSK1, MCM3, PARP1, RPL4, NPC2, RPS4X, STC1, KRT2, ERP44, GSS, PREP, UFM1, CPSF6, SULF2, ITGB1, RAB7A, CPNE1, SERPINH1, ARHGDIA, GLB1, PRPF19, ACY1, HCFC1, CAP1, RPS12, B2M, ABHD14B, PSMA7, NONO, CPPED1, S100A6, CRKL, LGALS3BP, PLAA, ACTR3, PPM1G, MAN2B1, CD2AP, CCT5, B4GALT1, VGF, SUB1, IGFBP6, GSR, GNPDA1, CPVL, CAST, TIAL1, PCSK2, VTA1, CS, PSMB5, FSCN1, COL5A2, QPCT, NIPSNAP2, RPL32, CSTB, EFNB1, ST14, LANCL1, RPN1, DNAJC3, AIMP1, PDXK, COL12A1, GOLM1, ACLY, HUWE1, COPB1, NUDT5, VPS25, KIF5B, PDCD6, LAMC2, ABCF1, TOM1, LAMA5, RPS11, DSP, HEXA, RPL10A, C3, ATIC, EIF3K, L1CAM, PROM1, ATXN2L, IQGAP1, SMPDL3B, TNC, MTHFD1, RPL19, BOLA2, PSMB7, CADM1, ACTR1A, NCAM1, RPL35A, PEPD, HNRNPF, ITIH4, KCTD12, ECHS1, PLS1, EIF4G1, CTTN, CLSTN3, DDAH1, KRT1, TUBB, DNM2, KRT10, PFN2, H1-4, NANS, CLSTN1, SEMA4C, APEH, STXBP1, ASS1, TIMP1, CORO1A, SNX1, PHPT1, GAPDH, TXNDC5, WDR1, GPC3, RPS20, DDX21, RPS10, CALU, MMP9, BCHE, PPP2CA, EIF2S1, SERPINB1, RPL37A, HNRNPUL2, GART, OXSR1, ATRN, GNB1, EIF2S3, TIMP2, SCG2, EPDR1, PABPC1, PPIF, HSP90AB1, RPL23, SEC13, LTBP2, LRRC59, EIF4H, CPE, RAB5C, RALB, PPT2, AIDA, C1R, SNRPB, MAP2K1, MTA2, PFN1, IGFBP2, A2M, RPS18, PNPO, TUBB2A, MAPK1, DNAJC9, PCSK9, GNG12, TOLLIP, EXTL2, MCAM, PCBP1, PRDX4, CLIC4, DNAJB1, ARPC2, ROBO1, RDX, PPT1, MAP4, NENF, F11R, RPLP0, LUM, LAD1, RCC2, DCHS1, CCN1, TUBA4A, ANXA6, PIN4, S100A11, ATP6V1B2, PSME1, NUCB1, COL4A2, TGM2, FGB, ARPC1B, CPA4, OTUB1, KNG1, CDC37, CMPK1, SERPINI1, SNRPE, PGLS, PAF1, PXDN, S100A8, RPS28, PTMA, MYH9, CTSD, FEN1, RPL23A, SH3BGRL3, GSN, LDHA, EFNB2, EIF3B, RPL7, HNRNPK, HLA-A, CCT4, IGFBP3, MIA3, ACTB, TGFBI, SLPI, PYGB, CDH1, AIP, GDF15, GGH, PDIA6, YWHAE, RAB21, LDHB, FLRT2, BLMH, AKR1A1, COL5A1, QSOX1, CTSA, HPX, HDGF, HNRNPD, ABCE1, CD9, EEF1E1, COL7A1, HRNR, WARS1, PSMA1, STX12, BPNT2, LMNB1, ACTR2, ATP6AP1, RPS13, RPL13A, ATP6AP2, YWHAG, LAMB1, EFEMP1, PLOD3, HEXB, RPS19, SGTA, KPNA6, NIT2, MACROH2A1, XRCC5, IAH1, LMAN1, ACP1, EGFR, NDRG1, TBCA, EPS15, MYH14, ACTN1, SERPING1, CORO1B, RPL27, HSPB1, RPL22, AASDHPPT, ST13, IDH2, SMPDL3A, ANXA7, RRBP1, DPP7, GAA, PDXP, S100A16, NCSTN, CCDC25, RHOA, CPSF7, KRT16, SERPINE2, SFN, DDX42, HNRNPC, RAC1, PACSIN2, PSMB4, NAMPT, RBBP9, PARK7, DCTN2, CST3, PAM, DYNC1H1, SRPX, SDC2, FLNB, PSMB2, KRT14, ATP1B1, F2, PITPNA, MAN1A1, DDX17, KRT5, PFDN2, PAFAH1B2, SDCBP, CD81, THBS1, YWHAQ, HSPH1, LTA4H, RPL36, ITGB4, HBA1, ARPC3, S100A9, KTN1, TP53I3, IDE, ENOPH1, CHMP4B, EFNA5, SSBP1, PSMC3, ILF2, NFASC, CALR, MINPP1, SNX12, ENPP2, CTSC, PSMB1, CAND1, CHMP5, DDR1, RPS6, RPL9, PSMA3, GPC1, SERPINB5, HINT1, BPGM, ILF3, KRT8, SOD1, UFC1, FBLN1, PSMA2, CAPZA2, SERPINA1, ENO1, ANXA3, DNAJA1, PCMT1, ANXA2, SAA1, NRAS, ARPC4, PLG, LASP1, PPP2CB, YARS1, PLAU, EIF3I, SPINT1, STMN1, COTL1, KPNB1, RPS3A, MARCKS, ELOB, TUFM, EIF4A1, MANF, NAGA, DSG2, PGM2, ITIH2, NHERF1, CTSH, PSMD2, LAP3, S100A10, ALCAM, CTHRC1, PSME2, PRKAR1A, UBE2M, LRPAP1, ATP5F1B, ACTN4, PSMA5, CAPNS1, DCD, NPM1, PDGFD, PDLIM5, ITIH3, TINAGL1, IMPDH2, CAB39, RPS23, CFH, NUDT3, GNS, COL6A1, DPYSL3, LMNA, PSMB6, COCH, VLDLR, AHCY, KIT, CRTAC1, RPS8, NUTF2, CCT2, CLTC, CNTN1, DDT, G6PD, GYS1, H2AZ2, UBE2N, PGM1, GM2A, TWF2, AHSG, IPO5, PTGFRN, MATR3, PSMD14, ACBD3, SERPINF1, RRM1, BLVRA, SNRPD2, FKBP2, ARCN1, ATP6V1G1, FTL, ELAVL1, FGFBP1, EIF3E, IGFBP7, GSTM3, NPEPPS, ECH1, NT5E, IGFBP4, CXADR, CYRIB, CSRP1, CD44, BGN, APOB, TMPO, NUMA1, AHSA1, SERPINB6, RPL34, PLTP, NLGN1, CHL1, PDCD6IP, PITPNB, PRDX2, RAB11B, CHMP1A, PHGDH, NRF1, TPT1, JAM3, BSG, ARPC5L, CDH3, CACYBP, CAPRIN1, CKB, NPTN, UBE2L3, KRT18, TXLNA, AREG, CLU, NAP1L1, SNX2, FMOD, GPC2, KPNA2, CAPN2, RSU1, PRKAR2A, SPARC, PSMD11, GLA, GMDS, PSAP, INS, P4HA1, SERPINC1, IDH1, GFUS, SEMA4B, ETFA, MVP, GALNT7, PGD, PPP1CB, HYOU1, CSE1L, PSMA4, AK2, HNRNPA1, APOE, DARS1, COL2A1, AAMP, GC, ATP6V1H, GLG1, HSP90AA1, FKBP4, OAF, RPS14, HNRNPH1, DLGAP4, HMGB1, AEBP1, TXN, PLPBP, XPO1, PRDX1, PRDX6, CTNNB1, MTAP, LAMB2, DSC2, DYNC1LI2, UGDH, ANXA1, NDRG3, MCM4, HSPG2, RPLP2, TF, CAPN1, GDI2, GANAB, EHD1, PAFAH1B3, CD46, SLC3A2, NRP1, MCM7, ADAM10, AMBP, SCRIB, DNAJB11, OPA1, HGF, RPS2, ATP6V1E1, SNRPD3, PTHLH, TXNDC17, NACA, RUVBL1, HSPA5, HNRNPA2B1, PTGES3, SELENBP1, SERPINB2, ADRM1, SNCA, EIF6, CCT8, CANX, HSP90B1, TKT, PYGL, MATN2, HMOX2, TFG, ENO2, ALAD, RPL35, TPM3, ITM2B, APLP2, ACP2, ARPC1A, B3GAT3, DNAJA2, TMED4, ADA, AHNAK, CTSB, FXR1, ELOA, USP14, TTYH3, HAGH, DKK3, CTNND1, PAFAH1B1, YWHAH, DHX9, BASP1, STXBP2, ADH5, SRGN, EEF2, NECAP2, KLKB1, FARSA, RPL12, GOT2, NEDD4, PLD3, TXNDC16, PSMD7, RNASET2, UGP2, EEF1G, NAGK, SORD, NID1, BZW1, TUBB6, ADAM17, SERPINB7, LARP1, CALM1, EEA1, EIF5A, TARS1, API5, LGALS1, CDH2, ANXA5, PPM1A, ACAT2, TALDO1, CLSTN2, ERH, CACNA2D1, DHX38, RNH1, RUVBL2, EIF4E, PCBP2, ADAM9, UBE2V1, TPM4, CMBL, COPS4, PRDX3, FTH1, LMAN2, DUT, PPIA, MIF, FAM3C, LFNG, RHOB, NAPA, FLRT3, SEZ6, RTN4, HSPA8, MYL12B, RPL15, CNDP2, GLUL, SPOCK1, RPL24, ADSS2, DSTN, ECM1, DDX1, PROS1, PROCR, RPL31, COL1A2, PDHB, BTD, PSMD13, PTPRS, LTBP1, ESD, YES1, DNM1L, PRDX5, PGK1, PSMC6, PPP1CA, HSPA9, LYPLA1, SCPEP1, C1QBP, TLN1, SDC4, RPL14, KLK11, HNRNPL, RAD21, AXL, ITIH1, AK1, PGRMC1, MARCKSL1, PTPRF, KPNA4, KRT9, ANXA11, HMGB2, SH3GLB1, PSMA6, ACO1, GNAS, RPS25, FLNA, DCTN1, SND1, MMP2, STC2, RPL27A, SNRNP200, DBNL, PRKDC, RPL5, DDAH2, PLBD2, ACOT7, PDIA3, HSPD1, LAMA3, EPCAM, SMS, TSG101, RPL28, MFAP4, SERPINE1, GSTO1, APOD, CRYZ, HSPE1, UCHL1, CDH13, PCBD1, ACYP1, NUDT9, SRP14, PPP3CA, ARL3, AGA, NUCLEOLIN, DNASE2, GFPT1, PLOD2, FASN, SFPQ, RELN, ARHGAP1, NEGR1, RPL7A, HNRNPU, NEDD8, PSMB3, FN1, CAPZB, IGF2R, APRT, NRBP1, H1-5, EFNA1, LTF, AKR1B1, DDX19A, EZR, ALDH9A1, EDF1, RPL8, PRNP, VWA1, CFI, CHMP2A, SPTAN1, KRT19, HDHD2, BMP1, FAT1, ENO3, PSMC2, GUSB, RBMX, IGSF8, ATP6V1A, IPO9, FSTL3, CTBS, RPL3, KHDRBS1, CDC42, YWHAZ, MYL6, PLXNB2, EIF4A3, CEL, CANT1, GGCT, CFL1, SUCLG1, SKP1, PSMC5, RPL6, TUBB3, SEMA7A, FAT2, OGN, COMP, COL14A1, CLIC1, COPS6, LGMN, NRXN1, HSPA13, HSPA4, PPA1, COPS8, GTF2I, GLO1, DSC3, ASAH1, NARS1, RPS5, PPP1R7, UBA1, SDC1, TXNL1, JUP, CCT3, DDX6, AFP, SYNCRIP, C4A, VPS28, CARHSP1, MRC2, RPL18A, PICALM, XRCC6, CHD4, RPS3, SEMA3C, AP2A1, HGS, PSMC1, NME1, RPL11, PCOLCE, SRI, GOT1, RAP1B, IMPA1, SNX3, QDPR, EIF3A, OLA1, FARSB, EPRS1, CAPZA1, KHSRP, TCP1, CCT7, NCOA5, SORT1, PPP2R1A, BPNT1, EIF3L, EPHA4, NUDT1, CD109, RPS15A, PA2G4, RPS7, JAG1, TMEM132A, GNB2, VCL, FUCA2, SPP2, ALDOC, RAB2A, CPD, SCP2, LDLR, QSOX2, GLOD4, CHMP1B, STK24, CBR1, AARS1, EPS15L1, GSTP1, DPP3, YBX1, PZP, PSME3, EIF2A, PSMD12, RPS15, GORASP2, PSMD6, GNAI1, EFTUD2, PTPRK, PCNA, RPL13, F5, MTPN, DYNLL2, IFT25, CD59, PTBP1, GLRX3, LAMC1, PSMF1, RPL30, DDC, FH, ADAM15, CSNK2B, ERP29, TPI1, ITGA6, YWHAB, YKT6, RP2, SIRPA, EXT2, FKBP1A, GOLIM4, VCP, CTSZ, HPRT1, MDH1, GRB2, GAS6, RPS16, FSTL1, GNPTG, PSMC4, DPYSL2, DDX5, CCT6A, APP, GBA1, UBE2V2, GALE, STAMBP, CNN2, SDK1, NAGLU, TAGLN2, HNRNPM, RNPEP, LSM6, LGALS3, TPPP3, CPXM1, DBI, MSN, SHMT2, B3GNT2, GYG1, PDCD5, SDHA, P4HB, PFAS, PGAM1, LSR, VASP, MDH2, EIF3D, HTRA1, VIM, PGAM2, EIF3F, SOD2, SMARCA4, LAMP1, CRK, DAG1, RAB1A, TFRC, ANP32B, LPL, LYPLA2, RPLP1, COL1A1

Column: 41467_2019_11153_MOESM8_ESM.xlsx-Fig_S1d-Unnamed_1
Caption: to the ProteomeXchange Consortium (https://www.ebi.ac.uk/pride/archive/) via the PRIDE partner repository with the dataset identifiers: PXD013**2**  Source Data
Genes (730): VIM, HINT1, RANBP1, ZNF706, NAP1L4, NDRG3, SKP1, DNAJC9, ANP32B, DKC1, ACLY, TAF15, PRPF19, RPS11, ADI1, LTA4H, EWSR1, EIF2S2, G3BP1, TPP2, MCM2, BLMH, UCHL1, MVP, YKT6, RPL34, MAP4, SDF4, DBN1, FNBP1L, RPS21, DDX19A, HARS1, SDCBP, IGF2R, RBM8A, DDT, RPL19, VPS25, CPNE1, PABPC4, SET, MACF1, TXN, AHSA1, TIAL1, MAPRE1, PPP3CA, G6PD, SERPINB6, PPP1R14B, HMGN1, LDHB, WDHD1, TCOF1, SPOCK1, RDX, ABI2, PPP4C, SNRNP40, AHCY, DHX38, PAFAH1B3, CBS, YTHDF2, CLIC4, PGM1, IPO5, HSPA9, ENO1, RPL23A, CSNK2B, NIT2, CCDC124, SH3GL1, NUDT1, RNH1, PSMB1, COPB1, MIF, YARS1, EDF1, C1QBP, LANCL1, ASRGL1, CAPN2, UBE2V2, CRYZ, PAFAH1B2, EPRS1, PITPNA, MMP14, ACTR2, DPYSL2, HSP90AB1, DNAJC8, PDCL3, FTH1, KIF5C, GLUL, ZNF207, RPS23, LAMP1, TUBB, GNAS, PRDX1, DDX42, BRCC3, RPRD1B, LYPLA1, PRDX3, DDX6, HSPA1A, METAP2, PSMB7, GMDS, ILF2, LGALS1, FASN, TWF2, HMBS, EFNB1, ACO1, RPLP0, ANXA5, DCTN1, CCT3, HNRNPAB, MTAP, WDR1, PSMA7, GMPR2, NAMPT, LRP1, UBXN1, NUP153, S100A16, RPL9, EIF5, ENSA, ASS1, KARS1, IMPDH2, MCTS1, PSPC1, TBCA, OXSR1, AHNAK, FNTA, AKAP8L, SFN, RPS25, LDHA, DHX8, OTUB1, SNX1, RPS6, TSG101, RANGAP1, CSE1L, PYGB, PPP1R12A, COPS5, NASP, PSMC3, AIMP1, GLUD1, AIP, UBE2M, PSMC1, TPR, GPHN, ADK, TARS1, GTF2I, LASP1, UBE2N, ENO3, GOT1, PFN2, RBM4, PSMD12, UFM1, TIPRL, NME1, PTGES3, MYH9, PFAS, RAD23B, HDGF, AEBP1, G3BP2, TPPP3, RPS3A, XPO1, RPL23, YBX1, YWHAH, TWF1, IFI30, PDCD6IP, EIF4G1, ADRM1, HSPE1, GNPDA1, VASP, SLC34A3, API5, STRAP, RBBP9, LTF, QDPR, PXN, RELN, CCT5, EIF5A, RRM1, MAPRE3, MARCKSL1, EIF3E, RBM25, PCBD1, UFC1, PRDX5, ABCE1, PPM1G, ARHGDIA, PPA2, YWHAQ, APOB, RPS28, CPOX, LRRFIP1, RPL36, DAZAP1, HSP90AA1, HMGB3, UBE2L3, BTF3, CD2AP, PLS3, PRMT5, PSME1, CTNND1, CKB, CTHRC1, XRCC6, UAP1, HAT1, ABCF1, EPN1, SCP2, DARS1, SNRNP70, GNAI1, NUDCD3, NANS, PPP1CA, RPL4, LYPLA2, COTL1, RCC1, ALDH9A1, APRT, PIR, PTHLH, DNAJB1, ITGB1, CLU, UBA1, TPD52, UGP2, CALM1, ETF1, ATRN, TES, USP14, KRT18, OPA1, HNRNPA3, MCM7, UBE2Z, APEH, LIMA1, PCBP1, GLO1, PPA1, TPD52L2, DPYSL5, NEDD4, RPL35, SNRPA, PLS1, NSUN2, FDPS, DCPS, UBE2I, YES1, ACP1, FH, GFUS, PFDN5, EIF3K, RPS2, NPM1, SPARC, GRB2, ACTA2, SOD1, IGBP1, ANXA11, CEL, FXR1, NCAM1, PURA, HDLBP, KPNB1, MDK, PIN4, PRDX6, PACSIN2, EML2, UBE2K, NAE1, NIF3L1, KRT10, PREP, ADAM17, EZR, SNX3, SCGN, TXLNA, CORO1C, IQGAP1, PSME3, VBP1, YWHAB, GRWD1, DHX9, NUDC, MAP2K1, CTNNB1, RPLP1, ARPC2, UBE2B, AKR1B1, PAIP1, BCLAF1, PA2G4, PPP5C, JUP, CPPED1, RPL24, UBE2V1, IPO9, EGFR, KPNA6, ACAT2, BAIAP2L1, TINAGL1, RPS7, DNM2, TLN1, PSMA2, FLNA, CMPK1, EEF1B2, CCDC6, PSAP, EIF4A3, CDH2, SEPHS1, AARS1, CAND1, TUBB6, SH3GLB1, SGTA, PSMC5, PGAM1, NDRG1, CCT2, PSMC4, UROD, EIF2S3, CCT8, ELAVL1, PSMD4, PPIH, CFL1, ACTN4, B2M, DDX1, STMN1, NARS1, SRI, SH3GLB2, PSMA1, RPS15, PSMB2, SNX6, HAGH, RPL3, ST13, NUMA1, CDH13, SUCLG1, ILF3, PNPO, NHERF1, CDH1, RPL8, KRT8, SH3BGRL3, PPID, ANP32A, EIF6, EEF1D, DHX15, DNAJC3, ACTR1A, CRMP1, SMU1, DHPS, RBP1, HSPA4L, NACA, FARSB, RPS20, CA8, GDI1, CDKN2A, CD2BP2, SSRP1, VPS28, KRT2, CNN3, VSTM2L, NOLC1, PSMC2, TOLLIP, GAS6, STK3, STXBP1, SRRT, CDC37, MAN1A1, DSP, CCT4, ARCN1, CXADR, EEA1, ATXN2L, RO60, EIF2S1, PCMT1, GSTO1, CIRBP, DPP3, WARS1, S100A6, PFN1, LAP3, FLRT2, ADSS2, DDAH2, BZW2, RPL30, TJP2, SPINT2, NUCKS1, SKIC8, TUBB2A, EIF4A1, RTN4R, GSTP1, EIF2A, IDE, GDF15, FSCN1, RAE1, GPS1, SNW1, PVR, SUMO1, PDXK, ZYX, SCRN1, TBCB, DTD1, DCTN2, PARK7, EEF1A2, RBM3, RPL7A, IDH1, BPNT1, RPL7, TCP1, AAMP, FLRT3, CARS1, PDCD6, SDC1, PRDX2, CNOT12, PDLIM5, CLIC1, PLCG1, OLA1, EPS15, FTL, CORO1A, DAG1, SBDS, HNRNPK, STK24, DPYSL3, EIF4E, INPPL1, WBP11, FKBP1A, GART, HNRNPH1, HMGCS1, HPRT1, MAP1B, EIF3B, CHAF1B, ADA, PAK1, PABPC1, MBD3, EPHA4, SFPQ, PPP1R7, EEF1E1, EEF1G, CAPRIN1, KRT14, PSMA5, RPL5, COPS6, CACYBP, NMT1, PSMD10, GDI2, EIF5B, FKBP4, CALR, MDH1, ACIN1, RPS14, PAK2, GMPS, HMGB2, HMGN2, HSPD1, ARPC5L, FAHD1, DPF2, PRNP, RUVBL2, CTTN, RPS8, HNRNPF, EXOSC5, BASP1, CAPN1, PCNA, PSMB6, EPB41L3, ACTN1, CRK, SLC3A2, PPP2CB, SNCA, S100A11, BZW1, DNM1L, PAF1, PCSK9, ACOT7, LGALS3, PYGL, PSMA3, EVC2, RPL13A, RPS3, TFG, RPL28, IRF2BP2, NSFL1C, WDR77, TUBB2B, LARP1, EFTUD2, ABHD14B, UBE2T, PTMA, HSPB1, CSTB, CIAPIN1, ACTB, CDV3, MRI1, CORO1B, AHNAK2, APP, PAICS, AK1, MTDH, HSD17B10, PDCD5, HNRNPA2B1, ARHGAP1, CDC42, GAPDH, VCP, PDLIM1, ADAM10, PSMA4, SNRPD3, PLPBP, RAC1, EEF2, TUBB3, WARS2, PSPH, HNRNPL, RPS15A, EIF3G, GSTM3, PSMA6, MAPK1, PRKAR1A, AFP, CCT6A, FARSA, HRNR, CNDP2, UBAP2L, UBE2S, IMPA1, HNRNPA1, PSMD9, UBQLN4, PSMB4, GLB1, DDB1, SRP14, APOE, PLXNA1, RPL11, RP2, SERPINB5, KPNA2, CD44, PLAA, PRKAR2A, SHMT2, ESD, MSN, TALDO1, CCT7, HDAC2, HCFC1, LMNA, BGN, SERPINB1, SNX9, PSME2, CHMP4B, EIF3A, NAGA, FLNB, PSMB3, ACY1, RPL10A, PRMT1, CDH3, ARPC3, BLVRA, SMC3, NT5E, ALDH7A1, ANXA1, SERPINB7, CHD4, CAPZB, SND1, GSN, GABARAPL2, HUWE1, TOM1, ROBO1, TXNL1, AIDA, DNAJC7, STAMBP, RUVBL1, PCBP2, TPT1, DSC3, CAST, COPS8, APEX1, SERPINB2, PFDN2, SNX2, YWHAZ, YTHDF3, NUDT3, LMAN1, SCRIB, EIF2B1, RPS19, RPL22, GLA, KRT5, HSPH1, ITPA, SRP72, TMPO, ANXA3, RPL14, XPNPEP1, KIF5B, DBNL, STC1, HGS
